Gene lists read by software from the paper's tables and supplementary files (Rummagene). Names were converted to human gene symbols, whatever the organism studied; row order is not kept.

Genes (5): C2 C3 C4A C5 C6
Column: main.nxml--Serial_number
Caption: described the damage with different distances around the explosion epicenter (Table 6, Table 7, **Table 8**)  Damage to surrounding buildings caused by an explosion in Beirut Port, LebanonC1C2C3C4C5C6

Paper: PMC10163611
